Gene lists read by software from the paper's tables and supplementary files (Rummagene). Names were converted to human gene symbols, whatever the organism studied; row order is not kept.

Genes (41): C3, C5, CD14, CHUK, CSF1, CSF2, ESRRA, FGF21, IFNG, IKBKB, IKBKG, IL10RA, IL1A, IL1B, IL1RN, IL2, IL21, IL6, IL6R, INSR, IRF1, IRF3, IRF5, IRF7, JAK2, NFATC2, OSM, PPARA, PPARD, PPARG, PPARGC1A, PPARGC1B, RELA, SREBF1, SREBF2, STAT1, TLR3, TLR4, TLR7, TLR9, TNF
Column: HEP4-4-193.nxml--Upstream_Regulator

Paper: PMC6996349
